Paper: PMC7138794
Source: Rummagene, which extracts columns of genes from supplementary tables. Genes are given as human symbols even where the study used another organism, and not in the table's order.

Column: 41598_2020_63104_MOESM1_ESM.xlsx-S1_Outline-S1
Caption: and schooling years were excluded. This is because overlapping SNPs can invalidate bidirectional MR findings21,3**4**  Supplementary information
Genes (18): RPS24, RPS27, RPS21, RPS18, RPS16, RPS23, RPS20, RPS19, HTR1E, RPS26, RPS15, RPS13, RPS5, FAU, RPS29, RPS28, RPS17, RPS25
